Gene lists read by software from the paper's tables and supplementary files (Rummagene). Names were converted to human gene symbols, whatever the organism studied; row order is not kept.

Genes (100): ADAM15, ADAM20, ADAM32, ADAMDEC1, ADAMTS1, ADAMTS12, ADAMTS13, ADAMTS14, ADAMTS17, ADAMTS6, ADAMTSL3, ADAMTSL4, ADCY10, ADCY4, AKAP13, AKAP4, AKAP9, ANKRD17, ANKRD18B, ANKRD26, ANKRD30BL, ANKRD31, ANKRD34A, ANKRD36, ANKRD36C, ANKRD39, ANKRD52, ANKRD65, APOBEC1, APOBEC3G, ARHGEF10L, ARHGEF12, ARHGEF4, ASTN2, ATAD3B, ATAD5, BABAM2, BCL11A, BCL2L11, CASP7, CCDC116, CCDC121, CCDC136, CCDC141, CCDC150, CCDC171, CCDC24, CCDC33, CCDC40, CCDC60, CCDC63, CCDC88C, CDCA7, CDKAL1, CFAP119, CMSS1, CNTNAP2, CNTNAP3B, CNTNAP5, CNTROB, COX15, COX7A1, COX7A2, CREB3L1, CUX1, DCLRE1C, DNAH10, DNAH11, DNAH12, DNAH14, DNAH3, DNAH6, DNAH7, DNAH8, DNAJC10, DNAJC15, DRC2, ESRP1, ESRP2, ESRRA, FARP1, FGFR4, GRHL2, GRHL3, HSPA6, HSPA8, HSPA9, KANSL1, KANSL1L, LRTM3, MRPS12, MRPS18A, MRPS23, MRPS25, MYCBP2, NUAK2, ODAD1, PERM1, SREBF1, TEKTL1
Column: br-21-04-01832.nxml-Table_III-Gene_from_whole_exome_sequencing

Genes (27): ADAM29, ADCY3, ANKRD16, APOBEC3B, ARHGEF6, ASTN2, ATAD5, BCL2L11, BRCA1, BRCA2, CASP8, CCDC88C, CDCA7, CDKAL1, CMSS1, CNTNAP1, COX11, CREB5, CUX1, DCLRE1B, DNAH11, DNAJC1, EBF1, ESR1, FGFR2, GRHL1, KANSL1
Column: br-21-04-01832.nxml-Table_III-Genes_reported_in_published_articles

Genes (96): DYNC2I1, L3MBTL1, LSP1, MAP3K10, MAP3K11, MAP3K9, MCM10, MCM5, MCM8, MDM2, MYEOV, NOAZFP, OTUD4, PDE2A, PDE4C, PDE4DIP, PDE8A, PDE9A, PEX6, PIK3CG, PLA2G2F, PLA2G4A, PLA2G4F, PPRC1, RAD51AP2, RAD54L, RANBP2, RBL2, RGPD2, RGPD3, RNF10, RNF111, RNF180, RNF213, RNF225, RNF26, RNF31, RNF40, RNF8, RNFT1, SETBP1, SLC44A2, SLC44A4, SLC45A1, SLC45A4, SLC4A1, SLC4A4, STXBP2, STXBP5L, TGIF2LX, TNRC18, TP53BP1, WDR13, WDR17, WDR24, WDR37, WDR38, WDR41, WDR44, WDR49, WDR5, WDR62, WDR81, WDR89, WDR97, ZBTB39, ZBTB40, ZBTB48, ZC3H11B, ZC3H12B, ZC3H14, ZNF107, ZNF138, ZNF141, ZNF142, ZNF16, ZNF165, ZNF316, ZNF354A, ZNF425, ZNF479, ZNF501, ZNF518B, ZNF595, ZNF622, ZNF638, ZNF679, ZNF680, ZNF687, ZNF7, ZNF705G, ZNF732, ZNF80, ZNF804B, ZNF860, ZNF862
Column: br-21-04-01832.nxml-Table_III-Gene_from_whole_exome_sequencing_1

Genes (25): L3MBTL3, LSP1, MAP3K1, MCM8, MDM4, OTUD7B, PDE4D, PEX14, PIK3R3, PLA2G6, PRC1, RAD51C, RAD51D, RANBP9, RNF115, SETBP1, SLC4A7, STXBP4, TGFBR2, TOX3, TP53, WDR43, ZBTB38, ZC3H11A, ZNF365
Column: br-21-04-01832.nxml-Table_III-Genes_reported_in_published_articles_1

Paper: PMC11337157
